Source: Rummagene, which extracts columns of genes from supplementary tables. Genes are given as human symbols even where the study used another organism, and not in the table's order.

Genes (5): PALB2, BRIP1, BARD1, BRCA2, BRCA1
Column: 41698_2023_Article_442.nxml--Homologous_recombination
Caption: that they were non-uniformly distributed according to variant type and frequency (Fig. 1a–e, Table **3**)  Frequency of DDR GAs across tumour typesBase excision repairPARP1aDamage sensorATRCHEK1CHEK2Fanconi anaemiaFANCCFANCGFANCLXRCC2aHomologous recombinationBRCA1BRCA2BRIP1NBNaPALB2RAD51RAD51BaRAD51CaRAD51DaRAD52aRAD54LaMismatch repairMSH2MSH3aMSH6PMS2Nucleotide excision repairPOLESWI/SNF chromatin remodellingSMARCA4TP53 pathwayMDM4TP53

Genes (18): RAD51, PALB2, PMS2, MSH2, FANCC, BRCA1, FANCG, FANCL, ATR, POLE, BRCA2, MSH6, CHEK2, CHEK1, TP53, SMARCA4, MDM4, BRIP1
Column: 41698_2023_Article_442.nxml--Gene_class

Paper: PMC10567713
